Paper: PMC7038822
Source: Rummagene, which extracts columns of genes from supplementary tables. Genes are given as human symbols even where the study used another organism, and not in the table's order.

Column: Table_3.docx-0-Gene
Caption: hypothesis, a ceRNA network with 91 nodes (4 lncRNAs, 8 miRNAs, and 79 mRNAs, **Supplementary Table 3**)  Click here for additional data file
Genes (79): AMOT, ARK2C, BACH2, CACHD1, CBX2, CBX7, CCND2, CD48, CDK6, CDON, CELSR3, CMYA5, COL4A5, CRISPLD1, DAAM2, DNM3, DNMT3A, DPYSL3, DTX4, EFNA1, EFNA3, ELN, ENC1, EPB41L4B, FNDC3A, FRAS1, FRS2, FSCN1, FZD6, HS3ST3B1, ID1, ITGB3, JARID2, KDM5B, KIAA1549, KIF26A, LPP, LRP6, MACROH2A2, MAMDC2, MAP2K6, MAP3K8, MBNL1, MEST, MITF, MPP7, MSC, NET1, NFIA, NOL4L, OTUB2, PEG10, PLEK, PPP1R13B, PPP1R9A, PRKAG2, PRUNE2, RAB11FIP4, RTKN, SLC16A2, SLMAP, SOX11, SOX9, SPRY1, SPRY4, ST6GALNAC3, TCF4, TET1, TGFB2, TPP1, TRIB2, TSPAN6, TSPAN9, TTLL7, USP46, VASH2, ZFHX4, ZNF423, ZNF521
